Gene lists read by software from the paper's tables and supplementary files (Rummagene). Names were converted to human gene symbols, whatever the organism studied; row order is not kept.

Genes (1409): OMD, CELA2B, NFKBID, ZBTB34, SSTR2, SEL1L2, FBXO15, CSAD, IL21, TUT1, SLC6A8, MORF4L1, C10orf105, LRP6, GARIN5A, PTPN3, CKS1B, CNN2, PTPRA, ADRB2, ORMDL3, RFTN1, STK32A, HDLBP, LYSMD4, LYZL1, ZNF585A, PDE9A, CD209, ADCY6, PCARE, MYG1, FAM180A, SPTAN1, RPL27A, EPHX1, TRMT1L, NPAS1, COPA, SYNPR, ZDHHC20, LHFPL3, MUC5AC, PTK7, H4C6, GLYAT, SLC43A1, MAGEA10, KBTBD2, SSBP1, PMEL, REXO4, NAA11, RHEX, GLRA1, OTOS, AKIP1, PRKCI, INPP5F, TDP2, SEC24D, MAP7, PYURF, MED21, EPPIN-WFDC6, RASGRP2, TIFA, MRPS12, GM2A, SLC17A9, NSUN6, MACC1, STAT2, RIN3, NAA38, ZNF544, TEAD2, MAN1A1, SNX22, MFAP3L, GJA1, POLE3, ANKRD26, SLC12A5, LHX8, KHDRBS1, ETAA1, TTYH1, SIRPD, UNC45A, HAUS2, CEP126, EWSR1, NRN1, SIAH2, B3GALT2, DNAAF5, PTPN4, ORAI3, C1QTNF3, SLC16A10, SPRED2, ALPK1, POLR3D, RNF126, SYNRG, EFCAB13, PSMD8, ALDH3A1, FRMD7, RNF113A, CRIP1, TPCN1, GET4, BBS5, SLC12A3, ENDOU, DTYMK, ANKS1B, ZNF174, RAB22A, TMEM179B, ZMYM3, TTLL8, MTMR7, SPRYD4, SNX31, FGF21, AP5Z1, UQCRH, LGI1, MSMB, MTMR11, SWT1, DNAJC5B, C6orf132, POLR2E, QSOX2, SULF2, HPGDS, RAB3GAP2, HTRA1, CLDN9, ZBTB1, IGFBP6, XDH, BHLHE40, MOB4, ITGB7, PCDHA3, PALM3, AMPH, DMRTA2, PIGB, WNT3A, GLRX2, SLX4, DPPA4, PROKR1, DDX54, SUSD4, ZNF354B, ZNF420, CDAN1, OR11G2, TCAP, MALL, SMAD1, OXGR1, UGT3A2, MRPL55, SUGP1, TMEM160, IL17A, TFEB, TSPAN2, OR5K4, MCM8, CPXM1, TYROBP, RAPSN, CAMLG, SLC25A3, KMT2A, ADAMTS5, CYP3A4, TUBGCP6, LRATD2, FAM217B, TAFA3, ZNF318, RAB18, MADCAM1, HSPA4L, CYTH1, APPL2, PCNA, DIRAS3, DNAH12, GPR3, HNRNPA3, HHEX, LGI3, GRAMD1C, PCYT1A, RGS10, TEDC1, DRD1, ISLR2, RNH1, LRRC47, RPL35, FBXW7, STIMATE-MUSTN1, KYAT1, CLPTM1, IRS2, SCGB2A1, C5orf63, GUCA1A, PCDHA12, PLCL2, TMEM60, KIFAP3, SLC7A1, PCDHA11, ATP6V0E2, LRTM2, CRELD1, CEBPZ, MYO5C, BMP1, SYDE1, KCNK5, LRRC2, IZUMO2, CCR4, MKNK1, SOX18, ESYT3, CDK2, NDUFA1, MGAT4B, CCR7, ASPHD2, CDC50B, TMEM123, KLHL31, CHMP1A, CHRNA4, HIC2, SLC37A2, CXXC1, OXTR, FAT1, VPS11, PI4K2B, VPS53, ANTKMT, MARCHF9, OR51D1, SUV39H1, RNF13, NECAP2, NPAP1, DAB2, SOD3, OSGIN1, COQ8A, FHDC1, SHOC2, VEGFA, AP1AR, C11orf96, RPL7A, MMP11, NRDC, CIMAP2, HAGH, ZDHHC23, VASH2, KCNC3, HINT1, CYP4X1, POLR2M, USP40, NAA50, TTC36, RHPN1, HOXA13, NET1, MMP24, WDHD1, PPP1R21, CENPP, ZNF765, ZNF850, PCDHA10, MARF1, NXPH1, GBA2, SLC28A3, FEM1A, SLC25A17, FOXJ2, SCP2, JAG1, FH, ENAH, PTRH1, SPATC1L, CBLC, FANCC, GNB1L, NAALADL1, OR7G3, NKX3-2, CPT1A, SDS, ANXA10, MYO6, FAM171B, PRKCD, GDNF, CCR2, CSNK1D, CFAP157, NSUN4, EEPD1, PSEN1, CALR3, TRPM8, BDKRB1, NAA60, HDAC10, PGAP2, GJA3, INPP1, LYZL2, SPRYD3, UMODL1, MTHFR, RPS6KA3, SPOUT1, OTX1, CDH26, CAPN2, IL2RA, ZNF469, RGMB, ATF3, NME3, TTLL10, KAZN, ABHD14B, ZBTB8B, MAOB, SLC39A5, ZNF296, PARP14, IGFBP4, PRLR, TRAPPC2L, OTOP2, TMEM177, BNIPL, PRDM5, CDK4, HERC5, PIK3R5, L1TD1, PRG4, ZNF280B, HCLS1, ANAPC11, C14orf132, RAPGEF4, DACT3, AWAT2, RREB1, ZIC1, CMTM7, TGM4, SERPINA1, PSMA6, LILRA5, RBM28, TBX1, PJA2, SMTN, CSNK2A2, RALYL, GGT6, CCSER2, ELP1, ARMH3, CTRB1, EIF1, ABLIM3, SMO, EIF4E2, NGF, ZNF280D, SYNPO2L, WFDC6, CIAO1, MAF, RAD1, ZNF75A, ELMOD3, ZNF365, PPP3CB, ELN, STMN3, IFIT1B, ARHGEF9, GAS2L1, THNSL2, MRPS14, ZBTB33, ZNF516, RLIM, PHF7, TMEM63A, CRABP1, CDS2, MACROH2A2, STAT5B, PYGL, FRMD3, CCL28, OR51E1, PRR18, TULP3, CCL1, DGCR2, MIIP, AIFM2, MSL3, RBM25, UBE2H, C3orf52, BIRC2, CENPU, GRB7, SLC48A1, MARCKS, MRPL28, ZNF248, DSC1, TMC8, ENTREP1, LSM14A, FUT1, KCNA1, HS3ST3A1, MIP, CHST8, ZBED3, COXFA4, SLC24A4, CCNDBP1, SIRT7, C5orf47, NR1I2, RRP15, SEMA4A, PIGY, ADM5, TRIP12, PPFIBP1, CCDC80, LRRC9, PPM1J, C4orf17, AIDA, BARX2, RETSAT, ANXA11, PLA2G4D, SPC25, DAPP1, COL12A1, DPYSL2, PTPRF, GPR141, TXNRD2, RNF212, PCDHA6, ZNF382, P2RX3, TMEM215, COL6A5, SASH1, COX6A2, SPMIP3, CCDC86, SHCBP1, TUSC1, NXF1, NKAIN4, ZFAND2A, MTBP, PPP1R37, MTMR1, C1QTNF1, ENTREP3, CHST7, FOXH1, GRM1, FOXR1, RILPL2, CLEC2L, SYNPO, UMAD1, COX6A1, RASSF5, GSDME, CARD11, SELP, LIPE, PPP6C, NOVA1, HACD2, PAIP2, ZBED6, TRIB1, ELK3, COX19, ITPRIPL1, NANOS3, ZNF865, CACNG6, FTSJ1, CEP55, FGF20, DRD4, SLC33A1, C1orf210, ITPKB, TRIM29, GOLGB1, EIF3A, FHIP1B, CLGN, AKT1, PLD2, STAT4, RO60, ANKRD52, CCDC38, GTPBP3, TSKS, FMO3, HOXD10, GEMIN7, SRGAP2, OR11A1, RUSC1, GSC2, NRIP1, AMIGO1, RS1, PDE7A, RIPK4, TPGS1, CFAP44, DNASE1, TRNP1, CECR2, CNOT4, MAP2K2, TAF1B, SMAD6, POPDC2, TRIB2, IFFO2, ALDH4A1, PCDHA2, SYN1, CDC73, NDUFB11, HOXD11, ADRA1D, CAMK1, ADAMDEC1, PDZRN4, TMEM65, NPPA, CCDC33, MARK1, CHRNA3, LEPROTL1, TRAF3IP2, OR2L13, PRM1, SPRR4, ZXDB, GRIA2, OLFM1, MGAT4A, COPS9, SPSB3, SSRP1, DDX31, PDLIM2, CGNL1, POMC, ANAPC10, PRPF8, VSIG4, GOSR1, SLMAP, SPICE1, CASP5, SF3B4, MRPL13, SLC37A3, RASL10A, ACSM5, CDPF1, PALMD, CAMK2D, SV2A, EIF2AK2, PTPRB, KCNB1, RIPOR1, STX11, C10orf67, EBF4, SMUG1, ZNF784, SPG21, RHNO1, SUMO3, HMHB1, ERAP2, MAT2B, ARHGEF33, HPS3, SLC37A4, TOR4A, RGS3, LURAP1L, ITIH3, CCL13, PCDHA9, KMT2E, SAR1B, ELOA, DPP7, DCTN6, IRF2, NDUFA3, POLR1A, VEGFD, DAAM1, DCTD, CRYAA, FOSL2, GPM6B, FCHO2, LHX2, TARM1, TPST2, SPINT3, MAFG, SPCS3, AKAP10, BOC, ADAMTSL2, ANKUB1, USP27X, S1PR3, CYP2J2, PTER, PRIMPOL, GPR15LG, VCPIP1, AZU1, FLVCR1, TTI1, RAB19, CYTH2, STRA6, NCAN, GSAP, UNC45B, PRR16, GPATCH3, PLVAP, PLK4, DBX2, NKAIN1, NUCKS1, CSMD2, QSOX1, MFN2, SUDS3, ICOSLG, RHBDD3, HMGN5, TRAP1, SP3, CREB1, POM121L2, RIPPLY1, CFAP73, COL7A1, PYGO2, CTBP1, MTMR2, RAP2A, IDO1, TAFA4, WDR7, KCNJ14, SLFN12L, NECAB2, KMO, RCVRN, OR13H1, PLK3, GPN2, LPCAT2, BRD2, HDDC3, CCDC69, PCDHA5, VAX2, TCERG1L, C11orf16, GSDMB, GABRB2, HYCC2, SP4, RAE1, TIGD7, ZNHIT6, PIWIL2, MARCHF3, DDX52, SESTD1, ANGPTL5, OOEP, NUDCD3, NEDD8, TFDP1, HMMR, ADD2, DUSP12, C2CD2, GP9, SCAND3, EDAR, C5orf24, CISD3, PCDHAC2, PRM2, IL40, ATP1B2, OR2AJ1, REEP1, SCN10A, NFKBIE, NT5DC4, ITLN2, DTX3, STK32C, ADAMTS14, RNF186, UPF2, TIMP1, ZNF582, POLR1F, INPP5E, UCN2, PLA1A, SURF2, SETD1A, MLC1, MYEF2, HOPX, CA5A, BFSP1, BTBD16, CTDP1, NCOA4, STXBP1, TSTD2, UNC79, MAPK12, SLC8B1, SUPT7L, ATP13A5, POMGNT2, TANK, CDNF, CLPP, DENND2B, COX7C, BRPF3, PCYOX1, NKX6-2, NPB, IL7, CD244, RAB3IL1, MCM2, PTBP1, TNFRSF1B, RAMAC, MOGAT1, IFIH1, SFTPA1, GLP2R, NGB, IFT38, CSNK1G1, CTSC, TCEA2, CFAP46, CHEK1, PDE3A, HDAC6, HLA-DMB, NOLC1, RSAD2, STAMBPL1, QPCT, ARHGAP23, OXNAD1, DHRS9, KCNK10, HLX, PHLPP1, PMM2, C4orf50, PCDHA8, ZNF2, BRAF, SURF4, SCYL3, HMGA1, DPH3, ARFGAP3, TPPP, MRAP, RAPGEF3, CACNA2D4, SAV1, FNDC10, ASCC3, ANKLE2, LRRC8A, ACAN, DDX43, KCNQ4, XKRX, ELF1, MYMK, GHSR, VPS13D, TMEM47, PCBP4, TINF2, SPOPL, ALKBH3, OSBPL11, QRICH1, SNX30, FUS, OGDH, RPS6KC1, MARCHF11, RASSF4, PRDM2, DPP10, BPHL, DLC1, SCML1, CCN6, TGFBR2, PARP3, TCF7L1, CHCHD10, GALNT14, EPPIN, SPRY1, TMPRSS7, RWDD4, COL20A1, COPE, CTSH, KCND1, ADGRL4, DOC2B, MEAF6, ALDOC, EME2, HSCB, ABCE1, IKZF3, MYOCD, ARFIP1, MED22, ATP6V1B2, BANF2, POMP, TM6SF1, PHTF2, CYP2S1, ELOVL6, RHOG, KIAA1210, FAP, RXRG, EMILIN1, PSMC6, ZNF487, DGKH, ARL8B, ECHS1, SEC13, ZBED5, D2HGDH, ZNF740, AFAP1L1, PDGFA, ITLN1, PGBD2, HSD17B10, MAD1L1, ZDHHC19, GABRP, TDRD7, ZIC4, LARP1B, CNOT10, LAYN, CAMK1G, IL10RA, FAM199X, RRP9, SMTNL2, TNFRSF11A, EQTN, SLC2A7, DLK1, GTF3C4, TRABD2A, CEP72, PARP12, PEPD, CDK10, RTN4R, TULP2, FAM185A, TMOD1, ZFP69, TNS2, BLVRA, FZD3, CDK19, MAG, SIRT2, MYOM2, SPMIP11, HPGD, PLSCR2, KRT17, USP11, SFN, STRAP, ABCG5, QSER1, BCAR1, DGCR8, HAND2, SCUBE2, PRDM15, CCDC146, USH2A, SUN1, COX8C, TMEM87B, SPDEF, CS, ST6GAL1, INPP5A, WBP4, SLC6A5, DYNC2I2, TINAG, EHD3, SCG3, CRKL, NSD1, ZNF512B, ATP5MJ, ESS2, CATSPER3, PDGFRB, SAC3D1, SDSL, RAD51C, KBTBD11, TUBE1, ZNF583, SLC6A13, TRABD, GPATCH2L, GMPR2, MRI1, NEDD8-MDP1, TMEM222, EXOC3L1, C20orf202, KCNIP2, LRRC20, OGA, LMTK3, AADACL4, HNF1B, ZNF71, FLVCR2, HECW1, HSD17B2, SLC15A1, USP26, ARPC5L, C9, KLF6, IL17REL, ACVR1B, FBH1, TNFSF15, CYP3A43, BTBD7, PTPN14, UBL3, TIMP4, PODN, C18orf54, BBS2, IVL, APLP1, HGD, SHISA6, TKT, SHPRH, TRERF1, HMGCL, AVPR1B, C9orf43, COL13A1, ITGAD, ARF1, HNRNPA1L2, SLC60A1, MRPL53, ERG28, KIAA1755, ATIC, SAMD3, ACSL1, SPATA21, FAM131C, ADCY10, JCAD, EFEMP1, TMEM42, CXCR5, AGXT, DEF8, SPMAP2, CRACDL, TRIM71, GYPB, GRIA3, GATA3, MAL2, MRFAP1L1, RASEF, FRS2, DPP4, CTRC, CNBD1, LRRTM1, ATG4B, SP110, RPL11, POU2AF1, PFDN5, MBOAT1, PCDHAC1, ADPRH, YPEL2, GYPA, APOBEC3H, ADAP1, GTF2B, LRRC57, PBX3, CTNNA3, RFXAP, ARFGAP1, BRIX1, AANAT, DTWD2, ZNF875, IGSF6, FOS, UBR3, NABP2, CAPZB, SEC16A, RHOJ, LMBR1, GTSF1, MAPKAP1, MAP3K10, PAPPA, CD1B, C2orf15, MYT1, HLA-DMA, LGALS2, RNF168, ZBTB42, CHIC1, FCGR2A, MYBBP1A, OSTM1, VNN1, EIF3D, GBP7, BAZ2B, SCAF11, KIF17, IQCE, NR2C2AP, INTS15, AP2S1, SAMD9L, FDPS, STN1, LONP1, SUSD1, SMIM9, BTLA, GPRASP3, IRF3, FUOM, LYG2, OLFML1, LRFN2, BET1, NOC4L, SKA1, LIPH, ANXA7, TMEM125, SOD1, GPRIN2, PRRT3, NFKBIB, ZNF213, PRRX1, MOB3C, RANGRF, EIF4G1, POU3F4, ARHGEF12, HSD3B1, CDK16, PCGF2, GNLY, TLL1, PITHD1, UGT2B15, ZDHHC4, SIDT1, ASCL3, UBASH3B, CRACR2B, NELL2, OR10V1, PCDHA13, SLC4A1AP, AHCYL2, MALSU1, GSG1, SLC2A3, TMEM72, OCA2, TNNI3, ILF3, RTL8B, PSMB8, BROX, ZSCAN32, RAB3B, PNPLA1, AIG1, COA3, SEPHS1, EDRF1, CRAMP1, CNGA4, SURF1, ZNF22, HPS4, OVCA2, NCBP1, CNTFR, SPX, ANO8, TM2D1, LMNB1, TASOR2, KRTAP5-10, ARSJ, ARID5B, PNPLA2, ZHX1, FUT8, CIC, CERK, GPATCH11, STKLD1, SRRM4, METTL16, DDX51, AJAP1, SPTSSA, IPPK, SMAD5, EPB41L4B, ABITRAM, PLD4, SLC51A, TUBB2A, FBXL3, ZNF367, LRRC23, HCST, ZCWPW2, LPAR6, WDR38, CD36, ITPK1, PPIB, CSTF2, PPP4R4, KCNK2, PCSK9, PCDHA4, GPR62, MRPS34, USF3, DNTTIP2, ZFYVE21, PLXNA1, SLC39A12, TLR5, RPF2, PIH1D2, TMEM186, FCGBP, PPP1R3D, SNIP1, GOT1, KCMF1, MAFA, OR10AG1, IFNGR1, TRIML2, DDX49, CDHR1, CHRNB4, MYOZ1, GHRL, SOCS5, PTPRH, TRIP13, EGF, PCYT2, MYCBP2, GNAO1, TRIM44, TLE3, FUBP1, EXOC2, PTDSS2, SMPX, DUSP8, SPATA2L, EDN3, FAM151A, UBE2E2, SLC25A35, TDRD9, SH2D3C, WDR72, EFCAB8, NADK2, PABIR3, PCDHA7, ABHD14A, FAM177B, AMFR, GFPT2, PRLH, PABPN1L, HSPBAP1, PXDC1, TK1, LYL1, DNAAF3, TMEM33, MTFR1, TSPAN1, PROCA1, SUSD2, CCL16, NKPD1, ESRP2, MTERF1, KNSTRN, SLC8A3, SNPH, LYZL6, TRAPPC12, METRN, PCDHA1, PPP1R17, F5, ZPBP2, TAP2, ACTN1, ESPL1, NARF, CDH19, CATSPERG, RNF2, SLC6A19, SMARCD1, ZNF442, CHD3, ECPAS, COL24A1, MYOZ3, DYNC1H1, GRK5, RIC3, SIRPB1, ARHGAP36, SHC1, HEATR4, ZNF674, PFKFB1, SKOR2, DNASE2B, SYNGR2, DDR2, KIAA0319, NAA16, GCA, UCHL5, SH3BP1, RELT, SMARCAL1, GNAT3, PRORP, FXYD5, RBM10, ABCC2, MTR, GP1BB, STIMATE, ARHGEF17, SCML4, ZNF619, CD109, OSCAR, DDX60L, SLC6A15, UBR5, C1orf35, CTCFL, LHFPL4, GUCA1B, VBP1, FBXO24, GALNT17, SLC35D2, MARK4, GGA1, MEIS3, ZNF502, DRC10, KCNMB1, DYNLT4, ADCK1, IGSF1, PHYHIP, F2
Column: aaw7908_Table_S2A_to_S2N.xls-S2A-Unnamed_8
Caption: Table S2A

Genes (565): PHPT1, SIX5, KATNA1, KCNV2, PCLO, GPR143, ELAPOR2, TENM4, FAAH, DOCK8, CDKL1, UIMC1, OLFML2A, ERI1, ZNF816, MYH3, TEX2, IGIP, HSCB, PTPRC, GBP5, CXCR1, DCAF15, CHD3, OR10AG1, OMD, LYPLA1, ABCC6, PGBD5, AKR7A2, LRRD1, SUV39H1, NLRC3, NPHS1, MAMLD1, TCHH, PROM2, COL11A1, SMUG1, TMPRSS2, SLC26A11, TBCC, PPP1R3F, MACC1, SPG7, TPGS2, CDK16, LARP1B, MRTFA, TTLL2, BRPF3, PRDM10, C11orf96, GGT6, HDAC10, ATF6, TTN, BPI, LAMP1, BCL9L, PLEKHG1, TBC1D30, AKAP8, MPP4, ZNF500, NCMAP, STAB2, KRT20, PLIN5, ZNF57, CCDC57, CCDC30, AKAP4, KLLN, C6orf141, OR10C1, BCAS3, CLCN1, FA2H, DSG4, DMXL1, CCNK, APPBP2, RNF44, ZNF516, APOBR, CATSPER3, SLC34A2, GPR62, SHROOM4, MOGS, BAP1, GOT1L1, SLC4A1, PMEPA1, GPR132, SLC32A1, AGXT, PPP1R3G, FOXM1, OR5I1, SLX4, SECTM1, TP53TG5, BBIP1, ALMS1, SCRN1, CAPN11, ZNF185, GREB1, ABHD1, GPR157, PCDHGB7, RPTN, TCF20, SLC35C1, OPRM1, PTBP1, MRPL53, TTC6, NLRX1, PDSS2, EPPIN, SLC8A1, COMMD3-BMI1, FHIP1B, CDH23, CNTD1, KCNS1, TMPRSS7, SIRPD, ZBP1, SDR42E1, NR6A1, CAPN15, GOLM1, IWS1, IFT74, DST, LYST, PNPLA7, SYCE3, LIPC, RB1CC1, ANKRD60, PPAN-P2RY11, IL10RA, POLD3, CCDC158, SLC5A9, SYNRG, COG4, ZNF502, CFAP65, C1orf159, NWD1, RHBG, TSKS, TNFSF15, MUC5B, NOVA1, TTC22, MARCO, TSPOAP1, ZDHHC19, PRPSAP1, NPAP1, TTLL10, PRR14, OR8I2, UPP2, MCM2, BCAR3, TTLL5, GRM6, SETD5, HES3, STX11, VCAN, GPR179, TBC1D22A, ABHD14A, BPIFA3, PSD2, NHERF4, ABHD14A-ACY1, ABCA8, KNL1, RNASE10, ACY1, MRPL58, ITGB4, GREB1L, IRAK1BP1, EPHB6, MFSD8, RAB23, SSH2, MFRP, GPRIN2, CAPN6, DDX60, CCDC171, ZC4H2, RAB11FIP1, CSF2RB, FHAD1, EYS, GJD4, CDCP1, NFKBIE, ZNF292, PROKR1, WWC2, ENTHD1, SCARA3, SAMD1, FBRSL1, NHEJ1, TKTL1, COQ8A, CCDC38, PPIC, LRRC63, TSKU, ARHGEF40, HERC5, CARF, TMPRSS3, DPH1, TOP6BL, CUL4B, UBQLN3, TBKBP1, ETAA1, BEND2, ZNF572, IGBP1, OR5W2, GTF3C5, CKAP5, PRKCSH, RPGR, C2CD3, CD300LG, TRO, TMEM235, TSGA10IP, CCND2, SPAG9, MPL, RPL3, OR14A2, ZIK1, UCP1, DNAJC11, TEPSIN, KMT2C, RNF135, C16orf96, PHRF1, PLAAT5, FTCD, ALAD, MYO9B, DEFB135, ABCC12, DNMT3L, LTK, CDK5RAP2, ANKMY1, ADGRF1, KIF15, KREMEN2, C2CD2, ARRDC1, CIMIP2A, ACSM5, C1orf116, CFAP157, HMCN1, SH2B3, LMNB2, DNAH11, SLC2A10, ZNF749, SCAP, COMMD3, ITPRID2, PNLIP, ADAM32, SLC12A1, RNF121, ADAMTS15, SH2D4A, TCF3, TEX264, SLF2, SLC12A8, FAAP100, DHRS2, STARD9, SRFBP1, ACAD10, MAST4, NCOA6, ADAP1, PTPRB, ADAM18, ZNF287, CDH16, NFASC, ZNF106, TTF1, MSS51, EXOSC10, ZNHIT2, SUMO3, OTOP1, MIIP, SLC33A1, EVC2, SH2D3C, ZNF469, PRDM2, CPM, ZNF420, BOD1L1, COPA, KLHDC4, SLITRK1, STAT2, CR2, GLDC, CTSC, LRRC2, PLPPR3, APOF, ELOA, C9orf153, TTC31, MYEF2, CD1C, ZNF25, C10orf62, MYO7B, ANKK1, SPTBN5, OR1K1, COL28A1, NOP16, LOXHD1, SHROOM2, LRP1B, NUP205, SRRM3, NAALADL1, CEP128, TECTA, FUT4, GPRIN3, TPO, EPPIN-WFDC6, AMER3, PRXL2C, NPFF, NOP14, LIPE, FLT3LG, OR5K4, NUTM1, NLN, CASP5, MFSD12, COL20A1, MEAK7, PCNT, SYNE2, SLCO2B1, ZNF510, CEMIP, UTRN, OSBP2, C3, CSMD2, RABL6, LGSN, GBP7, CAPN5, ARHGAP29, PLXNA2, DHPS, SPOCD1, DDX53, TDRD5, HERC6, MLPH, KCNJ16, OR2G3, STAB1, HEATR1, DNAH2, CDHR3, RASA1, NFKBID, SPMAP2L, KRTAP24-1, CCT6B, ADAM28, SLC2A11, ZNF530, ZNF501, EML2, SDS, MAL2, LCA5L, AAK1, MEPE, MEIS3, TREM2, CSGALNACT1, GCA, SLC6A15, NSMCE1, EDEM3, DSC3, AHR, RSPH1, DISP1, COX7B2, KIF18A, CD207, CRACR2A, DCST1, PSORS1C2, CEMP1, PLD4, MCHR2, TMC2, DNAH1, PTPN4, TNRC18, C20orf144, SPMAP2, VIT, AHNAK, NEK6, MXRA5, OSBPL6, RBPJL, IFIH1, C1RL, PEX16, SPTA1, IZUMO4, STK32B, FBXW5, FAM229A, APLF, PRAM1, KCNAB2, URI1, PPAN, KRTAP19-8, CFAP47, CTRC, C8orf74, DMRT3, CALD1, KIF26B, SLC38A10, EIF4G1, VAV1, USP26, ZNF345, ABCB10, LAG3, BRD2, RAB35, MUC19, KRTAP10-10, ADSL, RFNG, SPAG17, GPAA1, OR4C11, HTT, FCGBP, PIEZO1, LRTM2, GPR153, ASCC1, MTUS1, GBA3, NRIP1, FMR1, SLC25A45, DCHS1, ABHD18, COL6A3, TRPM4, MMP11, VCAM1, ATRX, SLC27A3, OR5M9, ANKLE2, DNHD1, OLFML1, ITGA11, RTL9, GPR68, FRMD8, STARD6, FAM114A1, PACS2, ARMCX5, STK36, CHEK1, OTUD5, TOP2A, TFDP3, PGM1, FABP6, RSPH9, ANKRD30A, TIGD3, TBC1D3, RHBDD1, ACE, NOTO, CRACR2B, CCDC102B, LAMA1, PRKCH, SV2C, FRMD7, SPAG5, RUSC1, LMTK3, PKHD1, AVPR2, OR52A5, ZNF442, SARS2, MYOCD, HMGXB3, GABPB2, CFAP46, OR2AE1, PIGZ, ERC1, FSHR, MRPL23, CFAP44, CYP2F1, BPIFB1, S100A2, ZBTB24, VOPP1, PSKH2, USH2A, VPS13B, HR, SNX20
Column: aaw7908_Table_S2A_to_S2N.xls-S2A-Unnamed_9
Caption: Table S2A

Genes (608): MINDY3, SCARF1, IDO1, PLEKHG7, ADGRG7, SLX9, FBXW2, MRM3, ABHD14A-ACY1, TIFA, GBP7, UNC119, TMEM220, CA11, RAE1, PRPF18, MCRIP2, DSC3, ALG2, PODN, RNF25, KLHL35, MYH3, SPANXN4, CRACR2B, GTF2F1, GPNMB, C1orf116, DOK1, RPL36, PNOC, ARMC5, CST7, KHSRP, TTF1, PYCR1, OTP, MAL, NDUFA11, GCSH, STAC, RFC2, NCOA6, C4orf33, CXCR5, GDI1, DCTN4, YTHDC1, STAT5A, PACSIN1, AP5Z1, WDR3, HLA-DQB1, PSMA7, WDR83, KCNA4, CYP26B1, TMEM82, LHX5, ANXA7, ZNF501, ADAMDEC1, TMPRSS11B, CRYGS, ANAPC11, S100A2, C1QTNF8, TOP1, PTAFR, PNLIP, ZNF200, SLX4, RANBP1, RLF, TRMT61A, PRR29, SKOR1, STX1A, P3H4, SCML1, NUFIP1, CCL18, KLHL31, C1QTNF2, CYLC1, TAFA3, CASQ1, NME4, ARSJ, CCDC158, CLSTN1, PIGS, CHTF18, ATP6V0C, PRDM14, NFKBID, HPGDS, RGS11, RBM14-RBM4, ATP6V0E2, MRPS5, VMA21, KCNJ14, SLC4A1AP, BPIFA3, RNPEPL1, SLC30A2, DCAF15, APOBEC3H, TBXT, PTOV1, RAP1B, SETD1A, RETSAT, YJU2, STX19, MFRP, CCDC117, OSCAR, B4GALT2, SPTBN2, FMR1, GSK3A, FNDC8, ERRFI1, VSNL1, BCKDHB, MIDN, ADAM28, CD81, HLA-DMB, CDH16, TOPBP1, SSTR1, VMAC, SUN3, SPOP, SOX11, LCN10, BROX, ACSBG2, TGIF2-RAB5IF, LAMP1, DTWD1, ALDH1A3, PLP1, MAT2B, TPGS2, STARD10, KCNK4, CMTM1, YBEY, HNRNPLL, TRMT2A, CCN5, APMAP, DCX, AZI2, ACAD8, UBALD1, HMGN1, MAGOHB, DDX49, AVPR1B, SAXO6, RANBP3, SLC2A7, USP26, ZNF467, ECRG4, THSD1, ACAD10, MAPK12, TP53INP2, PUF60, CFAP410, SLC25A45, PNPLA2, GLOD4, RAD51AP2, PDYN, CDK5RAP3, GLRX2, PLA2G3, MFSD11, OXGR1, MED10, PRSS21, DCAF8, COL10A1, SH3GL1, HCCS, GET3, DNAJC3, LGSN, PRKCSH, RNH1, SLC67A2, RAB28, DMRTA2, ZBTB24, DDX51, CHRNB3, GPN1, RGS19, CCNI, TCF3, GAS2L1, CCN6, DHX29, SPO11, SRFBP1, CDC23, PPP2R1B, RPL3, DBH, ACER1, GRXCR2, RBM4, DNAAF11, SIGLEC8, GET4, SLC25A41, CUZD1, UNG, ERMN, ZNF469, UAP1L1, TRAPPC4, MANBAL, ZNF384, RNF222, ABHD14A, CDNF, ZNF585A, EOMES, SNRK, MPND, CLN8, PJA2, GBP4, BMP10, BOD1L1, RPL37, CKAP2L, ABHD14B, NLE1, CKLF, TMX1, COPS7A, MAMDC4, FIBCD1, SVIP, MXD3, ATP5MJ, SACK1A, STKLD1, PLCG1, PHIP, RTKN, PLEKHF2, GRTP1, SLC22A31, NOP14, RB1CC1, TUBE1, E2F6, MYMK, TYRP1, SPDL1, BCL2L11, ITPRIPL2, TMEM237, TEX2, PPM1J, ADD1, FRMD8, HOMER3, PTEN, POLD1, PUM3, FAM151A, IFT57, DENND2D, PRSS37, CDC27, TBC1D23, SECTM1, TAC4, EDA2R, FAM3D, UTP11, PRDM12, ZNF367, STOML1, PLD4, EMC10, PEG10, CTRC, EFCC1, KRT33B, PLCD1, NT5DC4, PRPF38B, CTRB1, SPOPL, RCVRN, ENGASE, IL18BP, TADA1, IGLL5, FAM50A, POMGNT1, C1QTNF5, MTSS2, OTOS, EIF2S2, VOPP1, B3GALT4, OAT, MRPL49, NT5C1B, CAPN15, THYN1, FAAP100, NT5C1B-RDH14, STC1, SDSL, PRSS56, TLX1, WFDC6, TMPRSS7, HMHB1, ERLIN2, VCAM1, STARD6, LOX, TBCCD1, YIPF2, AKIP1, TCN1, MOB3A, BCAR1, SERPINA1, ABCB10, CD151, H2BC5, DUT, HERC5, ARL13B, SCO1, HOXD11, SMCP, CBFA2T3, FGF8, GPALPP1, CTNNBL1, SYNCRIP, SLC6A15, AMDHD2, NAA30, AMN, KCTD3, ATP1A3, COL20A1, KAT7, NAMPT, HLX, STX6, IFT38, TTI1, LRTM2, WDR5, ITGA5, ICAM2, NEUROD1, ITGB4, SIRT7, GPATCH11, SPDEF, RIC3, TP53AIP1, BEST2, ENAM, UBE2H, DHRS1, NADK2, RAB12, RASEF, TSSK3, RGS16, SLA2, GTF3C5, SACK1F, NFKBIB, TRMU, GDAP2, TMIGD1, DHPS, ZDHHC8, ARHGAP19, CTU2, RRP1, RAD54L, CCS, GPX3, PPAN-P2RY11, GTSF1, FAM177B, RPTN, KIAA1143, MOB3C, CEP57L1, SERPINB7, GRIK5, NAGLU, NOTUM, EFNA4, ADPRM, PABPN1L, PIRT, CKLF-CMTM1, C9orf43, SLC25A51, ARFIP2, NLRX1, CCND2, PIANP, ERBIN, SULT1C4, CBX4, HLA-DMA, ARRDC1, MYL4, ZNF502, DMWD, TTLL10, FOXM1, BIRC2, AMBN, HAND2, MAPK15, CYRIB, RFXANK, EDEM3, PRPF31, PDCL, MKNK1, TBC1D24, OSR1, PRRT3, SAXO4, KIF15, LAT2, JAK3, CENPW, FCRLA, ANKRD7, EXOSC2, MSLN, SPAG5, DBP, EIF3D, ICAM3, VCL, LMNB2, B3GNT5, SPA17, SLC16A1, ZNF35, TRIM68, GBP2, TBX1, NOP9, KCNC3, MMP11, JCHAIN, DPPA4, FUS, NRBP2, SFRP1, XRCC3, FHL3, DPH3, PEA15, TDRD7, SYCE3, AHR, TIMM17A, ZNF729, SEC24D, MICAL1, FIS1, MLST8, HDAC10, FAF2, ZNF572, RPL38, PLK5, HOXC9, KLF4, KAT2A, RTN4RL2, TGM4, LRRC42, RBM15, CES2, SETMAR, KDM8, METTL23, PRIMPOL, PCYT2, RUVBL2, MAN1B1, NCF4, UPF1, POLR2L, WDR93, SLITRK3, TGIF2, FBXL3, GJA8, CDPF1, CCNH, EPPIN, SMIM9, MORN4, BGN, METTL21C, FABP12, TRNP1, SNX14, MTMR11, HAUS3, SESN1, IKZF3, SRRM1, COL6A1, NAXD, TRAF7, INTS15, RNF44, RFX1, ZNF205, ARFGAP1, MAFG, TMEM11, FEM1B, CYP1A2, ZG16B, AGXT, ACY1, TRNT1, DMPK, AMER3, MTERF3, SKA1, CEP41, GPS1, FOXR1, PALMD, PRR27, SFXN3, TUBGCP6, SCN4A, TRPM5, FKBP10, METRNL, CEL, VPS52, BHLHE40, APEX2, GPR153, DHRS2, SYS1, FLT3LG, SIRPD, SYVN1, NCMAP, NLK, CCR1, IRAK1BP1, GPR132, CALML4, MRPS33, BNIP1, BBIP1, POLR1F, STK36, RGP1, TSPAN4, LEUTX, CLXN, REXO4, C6orf141, THAP3, CCR6, PFDN4, NTS, TRIM63, KCNMB1, RHPN1, SPCS3, PPAN, NR1H2, TRAPPC2L, MSL3, SLC16A5
Column: aaw7908_Table_S2A_to_S2N.xls-S2A-Unnamed_10
Caption: Table S2A

Genes (662): KIF22, PTPRS, RABGAP1L, ELF2, RNF144B, IGSF3, ARID3B, GCNT7, RCSD1, EEA1, PRMT3, YWHAH, JRKL, TMEM71, TBC1D9, LRP1B, WIPF2, XCR1, AKAP1, SPATA21, MAP3K19, BTAF1, FGFBP3, APEH, ABCA10, SKP1, DNAH9, ITPR3, DPEP3, MARCHF7, SPATA19, MAP3K1, VPS26B, ADRB2, MARK2, PEX7, ACAD8, MC1R, NOLC1, SEC24A, GP2, RELL1, UVRAG, TRIO, TMEM59L, SLC9A6, RSL1D1, MAP7D3, COIL, GRIK3, STXBP6, GNG4, HEPH, ZNF679, SREBF1, VEZT, COA5, SUN3, SETMAR, HECA, CAV1, ENTPD7, TXNRD2, TAS2R1, SH3GL2, ABHD1, DNAH3, TOGARAM2, TVP23B, FAM107B, SLC5A1, NR2F2, ZFYVE19, SRP72, FBXO10, DAPK1, SETD9, HMMR, DIPK1A, ITGA2B, GEMIN7, CKB, BRAF, SYNM, SMIM23, FN3K, SENP5, NDUFB1, FBXO28, TMEM114, MVK, INPP5J, LHFPL3, XPC, TRIM59, PLEKHM3, PRSS3, MICOS10, ETNPPL, KDM3A, SEC63, HOPX, IGSF9B, ARL9, STKLD1, EDC3, FCMR, TRIM16, GPATCH8, PAFAH2, RPL3, ZP2, FCRL4, RAB3GAP1, BCAP31, GGT6, UBXN10, PLPP5, DEFB119, NCOA6, GRHL3, C8B, DACT1, CTTN, RNASE6, LCAT, CPEB3, TNFRSF9, RALY, POLI, SHC4, S100A12, TNKS2, CADM2, SMG6, SGCD, MGAM, ADAMTSL3, MATN2, MRPL52, TTC39A, INHBC, COA8, P3H2, GNG10, TP53BP1, PHLDB3, SLCO1A2, MSI2, FAM114A2, SLC22A13, LRIG3, WFDC8, SURF2, BRCA1, LAMC2, CARD19, TEX14, PITRM1, ENKUR, PARP12, NRF1, CXCL10, BICDL2, ANKRD2, CACNA1D, CDKL3, LAMC3, TAS2R3, THUMPD1, NAPRT, MRPL11, CDK5RAP1, ACSF3, BKGD, GPRC5B, WNK2, CACNA1C, EHBP1L1, GRIA1, PRX, F9, MAP7D2, PUSL1, POP1, TSTD2, NPFFR2, THBS2, MYLK3, KCNK10, VWDE, FER, MAOB, JHY, AMACR, DBI, DUSP19, PLCE1, LYST, BARD1, ZNF516, USP45, ZNF436, NCAPD3, NOCT, CBX2, NID2, HMGA2, CDRT4, SCARB2, LRRN3, C17orf67, PLAG1, OLIG1, CATIP, METTL8, PHF20, PJA2, RNPC3, PCDHB4, NEK4, PLAC1, GGT7, PDILT, TBXAS1, PLEKHH1, ABCA5, DNAJB9, HEPACAM2, MAFK, UMOD, PRKAG1, TAS2R38, LRRC32, NFAM1, ZC3H3, FGA, DNAAF8, FLACC1, JAM3, FANCA, CNTN6, SCRIB, NIPA2, MOB4, ANKRD50, TMEM242, C22orf31, CYFIP1, STRIP2, NRG2, JPH3, LSM3, ACSM5, FGF13, MAPK10, MYO15A, COBL, LMF1, CAVIN4, PHF2, KDR, OR4D6, RANBP17, ANKDD1A, COL22A1, ZMYND10, TH, MARK3, SDK2, ZNF780B, PRR11, MCHR2, CD27, AHCYL2, OMA1, RRN3, IMMP2L, RBP5, NPAS3, WDR62, PDXDC1, PDE5A, CENPE, CEP97, METAP2, ARID1B, CNGA2, RHBDD1, CYP27B1, SCN9A, MFAP3, NUMB, PLA2G3, LINGO2, OTOF, CUX2, ANKRD49, SRRM2, ACTA1, ZNF555, SCP2D1, IQCB1, ART3, CUL1, GAPDHS, CIB4, IGHMBP2, ZNF521, COL6A3, OR13C8, NRG4, ACOX3, SUSD3, SLC6A17, ACSS2, SMO, GAK, MAOA, SIAE, CALCB, KIAA1549, FAT4, IFT81, CETN3, COQ10B, ZZEF1, FABP5, TAS2R16, LTF, IPO4, GOLGA1, MYBPC1, IFT80, INPP4B, STX7, MYO9A, CYP26C1, BPI, TXN2, DCST1, DEUP1, SLC46A1, TFCP2L1, OR10K1, WDR90, PIK3C3, SAE1, KLHDC4, ETV4, CDH6, ARB2A, MIIP, URB2, AHCY, PDE4D, HS3ST4, MBD2, ACOX2, UBE2B, CHMP4B, CCNJ, CEP68, DNTTIP2, ABAT, ARHGAP26, FANCB, SLC43A1, NINJ1, ACOT8, GPRIN2, SLC6A1, NIPBL, THYN1, ADAMDEC1, CENPM, FOXJ3, ASB11, DOCK2, SMC4, AMBRA1, POLR1E, CDH1, PPFIBP1, MBP, SPATA7, CCDC38, MERTK, HSD3B7, HADH, OPTC, NRXN1, GPRASP2, EPS15, ARL6IP1, TAOK1, PCSK5, ADAM2, COMMD1, FBXW10, GPR139, FGF18, FBXL22, DNAJA1, RFTN2, BAG5, NOL4, STARD5, MAP3K4, TRMT61A, HSPD1, MYOF, FBN3, OR2B11, SLC35F5, REEP1, B3GLCT, RNF103, HSPA13, HPS5, PRSS2, SLC22A15, CYB5R1, ABCB10, NUP54, SLC5A4, MARVELD3, CCNT2, PKD1L1, PCDH18, WASF3, NOSTRIN, METTL22, ALDH18A1, NCAPG, ACMSD, SPHKAP, HSPE1, PLPP1, GLRA1, WWC1, ITGA9, CD93, SPTAN1, ZNF286A, CYP26A1, RHPN1, STS, SCPEP1, LIN28B, TCTN3, WDR17, STK11IP, GPRC5A, COL9A3, PLXNA4, XPO6, C3orf62, SNAP29, SPINT1, FBXW11, VRK1, C5orf15, KIF1C, CCDC70, OR9A4, RTP3, MMP16, FBXW10B, JMJD1C, ZNF236, ASTN2, ACOT11, NTM, TVP23C, SLC39A7, LILRA6, NOTCH2, DLGAP1, ISG15, ATL1, ZFAT, TRMT10B, MARCHF10, WIPF3, GNPTAB, CLEC5A, GPR174, KIF27, SLC41A2, ROBO1, PLAC8L1, PPP2CA, ALDH1L2, ECHDC1, RBM11, CSPP1, SLC39A8, MTRF1, MPV17L, PPM1D, SLC25A38, PTPRR, MTIF2, PDRG1, MKKS, DDC, SEMA3D, ADGRD1, PRKG2, RAPH1, FCHSD2, TEKT3, ALDH16A1, PSPH, KIT, PDE4DIP, OPCML, RPL31, MIER3, NFKBIZ, TCTN1, TUBGCP5, EIF2S2, CBY2, ASTN1, TMEM132D, FBXO31, TYK2, PSTK, ITGBL1, PPP1R13B, SNRPD1, SLC35D1, TOE1, MED23, CASP7, CLK3, CRTC3, FGD6, PDE7B, FAF1, NPTX1, DTD1, AK1, PARVG, SETBP1, LIAS, NEK1, SLC67A1, LCLAT1, FAM131B, LIMD1, SDAD1, LRRC36, CYP1A2, KIRREL2, NKAIN2, NECTIN3, PRICKLE4, ECRG4, REC114, COG6, C4orf33, IKZF1, GALR1, UNC93A, SF3B1, FRMPD1, KRIT1, ACOT13, CCDC82, NXPE3, FHL1, ERBB4, ULBP3, GRID1, CYP1A1, TRPV6, DSCAM, RIMKLA, AIRIM, SYTL1, KYNU, STARD6, ASAP1, MIF4GD, NR3C2, APOBEC4, CROCC, CD48, CELA1, TRAPPC8, CAV2, SMYD2, ZNF622, CRYM, RUBCN, MT1F, SMG1, HTR4, SERINC3, VDAC1, HERC2, MT2A, FOXI1, COL11A1, EMC2, TLX3, LATS2, GRIA2, NTAN1, TF, KATNIP, PML, ATXN7L1, ZPBP, PTPN4, STAB1, ANKS4B, PLIN3, ENTPD1, SH2D5, NUDT15, ASIP, CAGE1, MITF, ANK1, PRKCZ, SPTBN5, SKA2, CLDN17, SPMAP2L, STK10, PSMB7, FRMD7, EPHB4, FRMD6, HEATR5B, OR51A7, RABL3, VWC2, NUP133, HIPK2, DCC, NT5DC2, PLA2G2E, PCDHA1, RELT, ADAMTS13, LAP3, MCF2, LDAF1, SEPTIN10, EYA1, SENP7, ZNF492, MORC1, ALK, GPR15, SPMIP7, SEMA6A
Column: aaw7908_Table_S2A_to_S2N.xls-S2A-Unnamed_12
Caption: Table S2A

Genes (267): SLC2A5, FHOD3, CXCL3, GPR22, ZNF521, MYL4, ZNF502, FZD3, CORO2B, SGSM3, CTNND2, CAPS, BAP1, KIF15, PRKDC, HSDL2, TMEM42, SEC23IP, ATXN10, METTL15, SEMA6D, ZNF205, SORCS2, PLAAT4, IGFL3, AKAP8, TPD52, CYRIB, TBC1D23, RABAC1, OTX1, HIVEP2, SH3RF2, SLC16A1, SHOC2, CALN1, CEP57L1, CCNJL, ANXA2, MAL, PDCD4, METTL23, PCCB, DUS4L, SLC35B1, GPM6A, TNFRSF21, LYST, SLC1A1, ZNF2, PROM2, PSTPIP2, LARGE1, FGF12, BRD4, SCAP, RBL1, NCOA6, ABHD3, ADSL, BIRC2, PTPN23, FBXW7, PPIL4, SLC4A10, INPP5F, KCNA4, IGFL2, ANO3, MRPL49, USP54, FBXL19, MAGI2, RASSF3, RNF220, PTPRD, DLGAP1, SF3A3, MYH3, ATG10, WDPCP, PLAAT3, FGF14, MATR3, SPOP, ANO1, RIF1, CTNNBL1, FRMD8, VPS51, TP53INP2, SYT6, TRIM71, PAIP2, TMEM123, ASAP2, OTUD4, SEC24D, TNRC6B, POU2F2, PLXDC2, RNPC3, ZNF574, CACNA2D1, ASIC2, TRMT2A, DHRS12, ZFHX4, HSD3B7, SMAD9, CSMD2, GLI3, ZNF213, ATP1A3, TFAP2D, MFRP, GBP2, AMPH, BBIP1, EHBP1, EXOC6B, ELP6, SNRPD1, WIZ, HERC5, ZNF514, MAP2, COG5, ENTHD1, WDR82, ST7, TM7SF2, NADK2, CDC27, VOPP1, RANBP1, PACSIN1, SETD1A, GRIK5, ZBTB34, TGM4, WDR59, GTF3C5, JMJD6, KAT7, RANBP3, SCYL3, MFSD11, KIAA1143, FIBCD1, FAF2, FAU, UTP11, ELAVL4, CEP41, BUD23, GDF6, SESN1, TNS1, AGO1, ERBB4, FOXO1, GBP4, STAC, BRAF, THTPA, PPP2R1B, SPIDR, MCMBP, ORAI3, SAMHD1, PCDH9, RNF26, TDRD7, STX1A, SGMS2, RBFOX2, CASP1, GCNT2, SLC12A5, ZNF197, DTNA, FERMT2, KIF18A, ALG9, PLAC8L1, ESCO1, KIFAP3, NDUFA11, GLYCTK, FNBP1L, CHODL, CAPN5, GBP5, ZBTB20, SAXO6, ZNRF1, SYVN1, PPM1M, EXTL1, ABCE1, PLAAT2, SEMA3G, EFCC1, MRPS5, GK2, CCDC188, RNF148, HEG1, MCM4, ANK2, SIK2, IL7, FDXACB1, SLIT2, EPSTI1, ZNF407, AIDA, PRDM2, TWF2, TBX1, DGCR8, LEMD3, PDZD2, ANAPC10, CADPS2, SLC4A4, GALNT2, USP33, ZBBX, DYNC1H1, CXCL13, PHF7, GBP7, VAPA, CR2, NWD2, CADPS, ZNF717, LDHD, MYLK3, CDH10, ZFPL1, BCL2, ZDHHC8, ZNF501, GALNT10, AMY1A, CLSTN1, SIPA1L1, ROBO2, NEB, AMY2B, ZNHIT2, STAG1, SLITRK1, SKP2, TLE3, FAAH, TDRD3, GPT2, ARSJ, ZNF35, FAM117A, DNAH1, DAPP1, E2F6
Column: aaw7908_Table_S2A_to_S2N.xls-S2A-Unnamed_13
Caption: Table S2A

Genes (319): SUPT4H1, NPRL2, ZNF514, MDH1, GALNT11, FRMD5, HHIP, PUS10, ITIH3, PRKCD, ZDHHC18, SFXN5, SLC26A3, C2orf78, NWD1, SEMA3G, RASGEF1A, SEPTIN4, ADSL, UGP2, TANC2, LRRC57, SLC26A4, SMAD1, PATL2, STAB1, TWF2, ZNF248, WASHC3, MIB1, TYW5, PDE4B, ANAPC10, RRP9, WDPCP, TENT5B, OTX1, DUSP7, PLA2G4F, CALR3, NEDD1, TTBK2, DUS4L, NECTIN3, SLC35E1, RASA1, C19orf44, REL, TNRC6B, RAB11FIP5, MTREX, CAPN3, ADRA2B, MRTFA, MANF, GNAT1, FCN3, LRRFIP2, GZMK, ZNF33A, DNAJC3, SPCS1, ABHD14B, GPR62, MCIDAS, HAUS2, HYAL3, GOLM2, GYPA, SFMBT1, ABHD3, CISH, SKA2, SFN, GRAP2, ACE, STAMBP, SNAP23, HNRNPF, GZMA, PHF7, VPS39, ANKRD55, PIK3CG, MED26, TEX264, GATA6, HS6ST3, DHDDS, SLC25A17, TMEM115, WDR82, EPM2AIP1, PLPP1, NR2F1, HYAL1, ZNF33B, ITGA9, TMEM17, MAL, GNAI2, QTMAN, TUSC2, BAP1, SLC9A1, PARP3, CYB561D2, INPP4A, TRANK1, MLH1, MAPKAPK3, TSPOAP1, DUSP11, TKT, HYAL2, IQCF3, B2M, ABHD14A, GRM2, CLDN10, ACY1, WDTC1, CSGALNACT2, MGAT4A, LCMT2, ANKRD30A, IGF1, FXYD4, RPS6KA1, PRADC1, ITIH1, STIMATE-MUSTN1, CNGA3, PEX13, ARID1A, RAD54L2, PLA2G4E, C3orf18, NISCH, TMEM222, TRIM69, IQCF5, CKMT1A, PCBP4, ALMS1, NUDC, IL6ST, TMEM62, TNNC1, SPG11, CCNH, ZEB2, HSF5, ABCE1, STIMATE, KDF1, TRNP1, STRC, IQCF1, PARPBP, SYTL1, NT5DC2, EGR4, IFRD2, DOCK3, CKMT1B, EPB42, SMIM7, WDR76, EHBP1, PPM1E, HBP1, PROM2, NAT8, CCT7, UQCC5, KLF2, CACNA2D2, UNC50, KMT2C, GPX8, STARD9, MCTP1, RNF43, RFT1, PLA2G4D, COG5, MRPS5, RAD51C, C2orf69, PMCH, ZNF106, RAB28, GPR39, HEMK1, SGSM3, SLF1, GPATCH3, MTMR4, DNAH1, CCNDBP1, PPM1M, DDX4, UBR1, WASF2, GALNTL5, SMG8, NEK4, TRIM43, IQCF2, PBRM1, ESCO1, GYPB, CDC20B, TGM7, GPN2, NUP37, SLC38A9, DGUOK, TP53BP1, GNL3, PDIA3, LGALSL, SMYD5, EIF3J, SEMA3F, IQCF6, ASTL, GDPD1, ACTG2, ZSCAN29, PRR11, DHX29, COA5, ARB2A, MFAP1, IL31RA, MAP1A, CD164L2, GANC, PELI1, POU5F2, TMEM38A, RET, FAHD2A, AHDC1, TGM5, PIGV, TLR9, XPO1, TPRKB, TEX14, CHERP, MAP3K6, MCHR1, KCNJ3, MUSTN1, GLT8D1, ARHGAP15, DZIP1, GREB1L, CYB561, RBM15B, POTEC, FBXO41, NOTO, GPR3, SPATS2L, MAPDA, PPIP5K1, OTUD4, ALAS1, ANKRD30B, RGS6, TUBGCP4, RASSF1, HMGN2, CACNA1D, POC1A, PRKAR2B, LSMEM2, ELL3, GLYCTK, UGGT2, EPS15L1, SIN3B, SERF2, CATSPER2, SNRPD1, ESM1, DRAM1, TRIM37, GOLGA4, SANBR, KIAA0825, CDAN1, CDC42EP3, PCNX1, CCNO, RPL29, SACK1F, CTDSPL2, ZNF2, USP34, GPR22, TMEM87A, NR0B2, ZMYND10, BMS1, GPAT2, ROCK1, ZNF25, VPS54, KCNIP3, SIPA1L1, CBLL1, ITIH4, LIN28A, ZNF37A
Column: aaw7908_Table_S2A_to_S2N.xls-S2A-Unnamed_14
Caption: Table S2A

Paper: PMC6892627 (part 3 of 4)
